Paper: PMC12811681
Source: Rummagene, which extracts columns of genes from supplementary tables. Genes are given as human symbols even where the study used another organism, and not in the table's order.

Column: main.nxml-Table_2-CSF_sample
Genes (4): EXOSC10, EXOSC2, EXOSC8, EXOSC9
